Paper: PMC8007798
Gene lists read by software from the paper's tables and supplementary files (Rummagene). Names were converted to human gene symbols, whatever the organism studied; row order is not kept.

Column: 41467_2021_22173_MOESM7_ESM.xlsx-Sheet1-MTHFD2_positively_correlated_Gene_in_Pancreatic_Adenocarcinoma_TCGA_PanCancer_Atlas
Caption: analyzed the transcriptome in MTHFD2-KD SW1990 cells by RNA-seq. GSEA analysis21 in the MSigDB C**4**  Supplementary Data 4
Genes (783): AARS1, ABCD4, ABCE1, ABHD8, ACAP3, ACBD4, ACER3, ACTA1, ACTR2, ACTR3, ADAMTS13, AGAP4, AGAP6, AGFG1, AGPS, AHDC1, AIFM3, AMD1, ANAPC1, ANAPC2, ANKRD13B, ANKRD16, ANKS3, AP1M1, AP3S1, AP4M1, APBB3, API5, ARCN1, ARHGAP11A, ARHGAP18, ARL16, ARL5B, ARL8A, ARMC1, ARMC5, ARVCF, ASB16, ASCC1, ASCC3, ASIC3, ASPH, ASPHD1, ASPSCR1, ASXL2, ATAT1, ATF1, ATG12, ATG4B, ATL3, ATP6V0A1, AURKA, AVL9, AZIN1, B3GALT4, B3GNT8, BAHCC1, BAZ1A, BCAM, BICDL1, BICRA, BORCS8, BRAF, BRCA2, BRICD5, BRSK1, BTBD2, BUB1, BZW1, CAB39, CACFD1, CAMK2D, CAND1, CAPN10, CAPN3, CARHSP1, CARNMT1, CASKIN2, CATSPER2, CBL, CC2D1A, CCDC106, CCDC157, CCDC159, CCDC24, CCDC57, CCDC92, CCNA2, CD274, CD44, CDC5L, CDK1, CDK10, CDK20, CDK3, CDK5RAP3, CDK9, CDKN3, CDV3, CEBPZ, CELF6, CEMP1, CENPA, CENPE, CENPI, CENPL, CENPN, CENPT, CEP128, CEP131, CEP55, CEP85L, CFAP119, CFAP410, CHAC2, CHADL, CHMP6, CHRNA10, CHUK, CIAO3, CIP2A, CIRBP, CKAP2L, CKAP5, CLASRP, CLBA1, CLHC1, CLPX, CLSPN, CNOT1, CNOT9, COA7, COG5, COG7, COL9A2, COPB1, COPB2, COPS2, COQ4, COQ8B, CPNE9, CPSF2, CPT1B, CRIP2, CROCC, CRTC1, CRYGS, CSAD, CSE1L, CSNK2A3, CTF1, CTH, CTXN1, CUEDC1, CUL9, CWF19L2, CYP2D7, CYRIB, CYTH2, DBF4, DCAKD, DCK, DCUN1D2, DDIAS, DDX10, DDX18, DDX21, DDX50, DEK, DENND6B, DEPDC1, DGCR6L, DGCR8, DHRS12, DHRS13, DHX15, DIAPH2, DKC1, DLAT, DLGAP5, DMAP1, DMWD, DPH7, DPM1, DPP7, DR1, DRC3, DRC4, DSCC1, DTX3, DUSP28, DYM, DYRK1B, E4F1, EBF4, ECHDC2, ECT2, EDEM1, EEIG2, EGFL8, EIF2AK3, EIF2S1, EIF2S2, EIF3A, EIF5B, EMC10, ENKD1, EPRS1, ERCC6L, ERI1, ERLN, ESF1, ESS2, ETS1, EXD3, EXOC7, EYA3, FAAH, FAAP100, FAM186A, FAM193B, FAM199X, FAM20C, FAM219B, FAM91A1, FANCB, FANCM, FANK1, FBF1, FBRS, FBXL8, FBXO45, FBXO46, FBXO5, FCHSD1, FDX2, FGF17, FHIP2B, FIZ1, FKRP, FLYWCH1, FOXN2, FSCN2, FUZ, FYTTD1, G2E3, G3BP1, GABBR1, GABPB1, GAL3ST1, GATD1, GDI2, GEMIN8, GGA1, GGN, GIGYF1, GINS1, GLI4, GLUD2, GNL3, GNPNAT1, GNPTG, GOLGA4, GPATCH11, GPR137, GPX4, GRIPAP1, GRPEL2, GSPT1, GTF2A1, GTF2H3, GTF2IRD2, GTPBP4, HAT1, HBS1L, HCN3, HDAC10, HDAC6, HDGFL2, HELB, HEXD, HMMR, HNRNPK, HNRNPLL, HNRNPR, HOOK2, HPX, HSD11B1L, HSPD1, IARS1, IBTK, IDUA, IFT140, IFT172, INPP5E, INPP5K, INTS13, INTS3, INTS6, IPMK, IPO7, IRF2BP1, ITCH, JMJD8, JOSD2, KAT2A, KCNC4, KCTD13, KIF11, KIF12, KIF14, KIF15, KIF18A, KIF20B, KIF2A, KIFC2, KLHDC9, KLHL17, KNL1, KPNA4, KRR1, L3MBTL1, LCAT, LHFPL2, LLGL2, LMNB1, LMTK1, LOC728392, LRFN3, LRP3, LRRC14, LRRC27, LRRC45, LRRC4B, LRRC56, LRRC58, LRRC75B, LRSAM1, LUC7L, LYAR, LYPLA1, LZTR1, MAD2L1, MAMDC4, MAN2A1, MAN2C1, MAP1S, MAP2K1, MAP2K7, MAPK6, MAPK8, MAPK8IP3, MASTL, MATCAP1, MC1R, MCFD2, MCM4, MCM6, MCM8, MCMBP, MCRIP1, MED16, MED25, MELK, METAP2, MGAT2, MGAT5, MGRN1, MIB2, MIEF2, MIGA2, MIS18BP1, MKI67, MKS1, MMADHC, MOB1A, MPP3, MRNIP, MROH7, MRPL19, MRPL3, MRPL42, MRPL57, MSH2, MSH6, MST1, MTDH, MTFR1, MYH7B, MYO15A, MZF1, NAA15, NAA30, NAA50, NAA60, NAGPA, NAT14, NAXD, NBN, NCAPD3, NCAPG, NCAPG2, NCAPH, NCKAP5L, NCOA3, NDC1, NEDD1, NEIL1, NEIL3, NEK8, NEMP1, NHLRC2, NINL, NIP7, NLN, NMD3, NME3, NOC3L, NOLC1, NOXA1, NPDC1, NPEPL1, NPFF, NPIPB3, NPM1, NRAS, NRBF2, NUCLEOLIN, NUDCD1, NUDT14, NUDT16L1, NUDT21, NUP153, NUP155, NUP160, NUP205, NUP54, NUP98, NUS1, NXT2, OBSL1, OPA1, OSBPL8, OSGIN2, OTUD5, OXLD1, OXNAD1, P4HTM, PABPC3, PACS2, PAICS, PAK2, PAPOLA, PAQR3, PAQR6, PARPBP, PBRM1, PCSK4, PDCD11, PDHX, PDIA6, PDS5A, PGAP3, PGM2, PGM3, PHF6, PHYKPL, PI4K2B, PICALM, PICK1, PIDD1, PIGQ, PIK3CB, PILRB, PLXNB1, PNMA8B, PNO1, PNPLA6, POGLUT3, POMT1, PPAT, PPIL2, PPP1CC, PPP1R12C, PPP1R26, PPP2R5C, PPP2R5E, PPP3R1, PPP4R2, PPTC7, PRELID3B, PRIM1, PRIM2, PRKDC, PRKRIP1, PRMT2, PRMT3, PRORP, PRPF40A, PRPF40B, PRR11, PRRC1, PRSS27, PSAT1, PTDSS1, PTOV1, PTPN1, PUS7L, R3HCC1, RAB11B, RAB24, RAB27A, RAB30, RAB4B, RAB6A, RAB8B, RABL2A, RACGAP1, RAD18, RAD21, RAD23B, RAD51AP1, RAN, RANBP3, RAP1B, RBL1, RBM27, RBM7, RC3H2, RECQL5, REST, RETREG3, RFNG, RFWD3, RFX1, RGL2, RGL3, RHBDD1, RHPN1, RIBC1, RIF1, RING1, RMND5B, RNASEH1, RNF208, RNF25, RNF4, ROCK2, ROGDI, RPAP2, RPE, RRAGC, RRM2, RSF1, RSL1D1, RSPRY1, RTL8A, RTN2, SAFB2, SAMD8, SAPCD1, SAR1A, SCAF1, SCAMP4, SCNN1D, SCRN2, SCX, SCYL2, SDCBP, SDHD, SEC23IP, SEC24A, SEC63, SEMA6C, SERBP1, SERP1, SERTAD2, SETD4, SFI1, SGO1, SGO2, SH2B1, SHC2, SHCBP1, SHMT2, SHROOM1, SLAIN2, SLC16A8, SLC25A29, SLC25A40, SLC30A6, SLC31A1, SLC35F5, SLC38A1, SLC38A10, SLC38A2, SLC39A8, SLC4A5, SMARCD3, SMC2, SMC3, SMC4, SMCHD1, SMIM29, SMIM5, SMNDC1, SNAPC4, SNRNP35, SNRNP70, SNX6, SORBS3, SPACA6, SPACA9, SPAG7, SPATA2L, SPG7, SPHK2, SPIN2B, SPPL2B, SPRN, SPSB3, SPTLC2, SPTY2D1, SREBF1, SRP54, SRP72, SRRM3, SRRM5, SSBP4, SSR3, STAM, STIMATE, STK17B, STK36, STK4, STKLD1, STOML1, STRADA, STRC, STRN, STT3B, STYX, SUGP1, SUSD4, SUV39H2, SYCE1L, SYNCRIP, TAB2, TAF1A, TAF1C, TAF4B, TAF6L, TAFA5, TAOK2, TARS1, TBC1D15, TBC1D17, TBC1D3B, TCEA1, TCEA2, TEPSIN, TEX10, TFAM, TFEB, TFRC, THAP12, THAP7, TLE2, TLE5, TMED2, TMED5, TMEM115, TMEM143, TMEM175, TMEM37, TMEM39A, TMEM80, TMEM8B, TMPO, TMUB2, TNKS2, TOP1, TOP2A, TOPBP1, TP53I13, TPX2, TRIM41, TRIM44, TRIM46, TRIM67, TSC2, TSEN54, TSNAXIP1, TSPOAP1, TTC39B, TTK, TTLL1, TTLL3, TUBG2, TXNDC5, UAP1, UBE2D3, UBE2W, UBXN6, UEVLD, UGDH, UGGT1, UGP2, ULK3, UNK, URGCP, USO1, USP1, USP15, USP20, VMAC, VPS26A, VPS35, VPS9D1, VRK1, VTA1, WAPL, WDHD1, WDR12, WDR13, WDR3, WDR43, WDR59, WDR73, WDR83, XPOT, XRN2, YARS1, YIPF4, YIPF6, YJU2B, YME1L1, YPEL3, YWHAB, YY1, ZBTB2, ZBTB45, ZBTB48, ZC3H15, ZDHHC1, ZER1, ZFP69B, ZFP91, ZFYVE27, ZGLP1, ZNF133, ZNF143, ZNF146, ZNF184, ZNF205, ZNF213, ZNF217, ZNF219, ZNF358, ZNF428, ZNF444, ZNF446, ZNF460, ZNF497, ZNF513, ZNF517, ZNF575, ZNF579, ZNF580, ZNF629, ZNF653, ZNF688, ZNF692, ZNF76, ZNF768, ZNF784, ZNF789, ZNF837, ZNF875, ZSCAN9, ZSWIM8, ZW10, ZWILCH

Column: 41467_2021_22173_MOESM4_ESM.xlsx-72_highly_decreased_genes-id
Caption: effector T cells. Therefore, a CRISPR-based functional screen was performed. Human metastatic pancreatic cancer SW**1**  Supplementary Data 1
Genes (51): AASDHPPT, ADO, AK8, ANGPTL8, ATP5F1B, B4GALT2, CACNA1G, CHPF2, CHST14, COX8A, CYB5R4, CYP4Z1, DCK, DCT, DLST, DPM1, ECI1, ENTPD8, FASN, GALNT13, GALNT15, GSTM2, GUCY2D, GYS1, HCCS, HEXB, HNF4A, HSD17B1, LIPG, MTHFD2, NAA30, NDUFS4, NME4, OXCT1, PAOX, PIGW, PLD3, PLPPR3, RRM1, SCCPDH, SCO2, SDR39U1, SLC14A1, SLC16A1, SLC18A3, SLC22A12, SLC35D2, SLC4A10, SLC67A1, SLCO4C1, ST3GAL3
